Source: Rummagene, which extracts columns of genes from supplementary tables. Genes are given as human symbols even where the study used another organism, and not in the table's order.

Genes (15): ZFP14, ARL17B, UGT2B28, FAM181B, TPRG1, NUP35, CPLX1, MAPT, CYP2A13, ZNF354A, TMX3, KANSL1, TXN, DOCK5, LMNTD1
Column: 13073_2025_Article_1444.nxml-Table_1-Unnamed_6

Genes (11): NEBL, LMNTD1, ZNF354A, VEGFC, PCMT1, TPRG1, SNAPC3, KLF5, MAPT, KANSL1, CPLX1
Column: 13073_2025_1444_MOESM1_ESM.pdf-3-Unnamed_3

Paper: PMC11881306
